Gene lists read by software from the paper's tables and supplementary files (Rummagene). Names were converted to human gene symbols, whatever the organism studied; row order is not kept.

Genes (5): ALDH2 APOA5 CETP HECTD4 PXDNL
Column: fcvm-09-811657.nxml--Unnamed_3
Caption: **Table 2**  SNPs associated with HDL-cholesterol and LDL-cholesterol variabilitiesAPOA5PXDNLALDH2HECTD4CETP

Paper: PMC8842998
